Gene lists read by software from the paper's tables and supplementary files (Rummagene). Names were converted to human gene symbols, whatever the organism studied; row order is not kept.

Genes (7): C2, C3, C4A, C5, C6, C7, C9
Column: 11356_2024_Article_33069.nxml-Table_2-Criteria; 11356_2024_Article_33069.nxml-Table_3-Criteria

Paper: PMC11096256
